Paper: PMC11775542
Source: Rummagene, which extracts columns of genes from supplementary tables. Genes are given as human symbols even where the study used another organism, and not in the table's order.

Column: ADVS-12-2403936.nxml-Table_2-Molecular_Target_s
Genes (33): FAM120A, SLC2A4, FZD10, DUSP6, FOXO1, TRAM2, HOXB13, PARP1, USP1, PTGER2, PMEPA1, STAT1, PTEN, ULK1, ABCC10, TRAF1, RIPK4, TFAP2C, FOXO3, PDK1, MYC, CDA, JAK2, TNFAIP3, ARHGAP5, TRIM29, WIF1, TCF7L2, ABCB1, GLS, STAT3, RIGI, TRAF5

Column: ADVS-12-2403936.nxml-Table_5-Molecular_target_of_apoptosis
Genes (5): USP1, MYC, TNFAIP3, FAM120A, TRAF1

Column: ADVS-12-2403936.nxml-Table_5-Writer_Eraser
Genes (5): ALKBH5, WTAP, TMT1B, METTL14, METTL3

Column: ADVS-12-2403936.nxml-Table_10-Molecular_target
Genes (5): H2AX, IGF1R, OTUB1, CHEK1, RAD51D

Column: ADVS-12-2403936.nxml-Table_11-Target_m6A_Regulator
Genes (6): IGF2BP2, ALKBH5, FTO, METTL3, IGF2BP3, IGF2BP1
